Gene lists read by software from the paper's tables and supplementary files (Rummagene). Names were converted to human gene symbols, whatever the organism studied; row order is not kept.

Genes (10): RNGTT, NEK2, WEE1, SMN2, PAK5, MAPK10, YWHAG, RGS7, STK16, SULT1E1
Column: 1471-2105-12-S5-S1.nxml--Gene_Symbol
Caption: bioassay targets in the ascending order, and discretize with bin size of 0.5 (e.g., [**1**)  Summary of the calculation results for the top 10 predictions of bioassay targets and the literature that confirm them as potential drug targetsSULT1E1WEE1RGS7SMN2RNGTTSTK16PAK7NEK2YWHAGMAPK10

Paper: PMC3226251
